Source: Rummagene, which extracts columns of genes from supplementary tables. Genes are given as human symbols even where the study used another organism, and not in the table's order.

Genes (8): ATM, BRCA1, BRCA2, CHEK2, MRE11, PALB2, RAD51D, WRN
Column: 10-1055-s-0044-1791198.nxml-Table_3-Gene

Paper: PMC11412754
